Gene lists read by software from the paper's tables and supplementary files (Rummagene). Names were converted to human gene symbols, whatever the organism studied; row order is not kept.

Genes (11): HDAC8 HDAC6 HDAC7 HDAC10 HDAC9 HDAC1 HDAC2 HDAC11 HDAC5 HDAC4 HDAC3
Column: pharmaceuticals-17-00620.nxml-Table_2-Class_I

Genes (18): SIRT2 HDAC1 SIRT7 HDAC11 SIRT6 HDAC4 SIRT1 HDAC2 HDAC10 HDAC9 HDAC7 HDAC8 HDAC5 SIRT3 SIRT5 SIRT4 HDAC6 HDAC3
Column: pharmaceuticals-17-00620.nxml-Table_3-Class_I

Paper: PMC11124352
